Paper: PMC9195300 (part 1 of 2)
Source: Rummagene, which extracts columns of genes from supplementary tables. Genes are given as human symbols even where the study used another organism, and not in the table's order.

Column: DataSheet_2.xlsx-WT_LSMMG-infected_vs_uninfected-Unnamed_1
Caption: or control bacteria and uninfected cells at all time points ( Figure 5A ; **Supplementary Datasets 2**)  Click here for additional data file
Genes (46): CXCL2 ELOF1 PDCD10 RPS15A LGALS2 TNFRSF21 RBX1 H3C12 GHITM LUC7L2 TAF13 ANAPC11 RPL38 GTF2H3 NME7 SLC50A1 AFMID CALM2 HNRNPH1 IL2RG C1D SYPL1 SNRPG SLPI CXCL8 ATP6V0D1 POMP MBLAC1 NFKBIA C9orf85 HSPE1 PPIC H4C8 C18orf32 GLTP FRMD8 METTL5 CXCL1 DNAJC19 TRAPPC6A PIGBOS1 PSPH PSAP RPS27 PSMA2 UGT1A6

Column: DataSheet_2.xlsx-WT_Control-infected_vs_uninfect-Unnamed_1
Caption: or control bacteria and uninfected cells at all time points ( Figure 5A ; **Supplementary Datasets 2**)  Click here for additional data file
Genes (30): RTN4 TAF13 MCM4 CALM2 CXCL2 POMP HNRNPH1 CXCL1 AFMID FRMD8 SRSF6 NFKBIA PCBD2 METTL5 HNRNPH3 TUT1 ELOF1 PSAP DNAJC19 GINM1 ATP6V0D1 SGK1 SYPL1 CXCL8 ZNF775 HSPA4 DEK BIRC5 PDCD10 TNFRSF21

Column: DataSheet_3.xlsx-WT_LSMMG-infected_vs_uninfected-Unnamed_1
Caption: . mRNAs for these chemokines were further upregulated at the later time points ( **Supplementary Datasets 3**)  Click here for additional data file
Genes (451): DPM2 PIH1D1 UTP18 RPL36 JRKL ENTPD6 CPSF4 ZNF775 TRMT112 BSCL2 RARS1 PDIK1L TMEM9 KRT13 RHOC S100A2 NAA60 DPM3 COASY TUBA1C H2AC6 ATP5MF IL15RA ARHGAP1 PNKD PEDS1 KRTCAP2 H2AC17 CD68 LRPPRC NABP2 UBALD2 ELOF1 TTK CCL28 TBCEL DNTTIP2 ACAA2 CLMB ERN1 ZFP36 STX5 TMEM120A FKBP2 SH3BGRL3 HIGD2A PLEKHG3 TYW3 DHX36 CRYZ DYNLRB1 HSF1 NDUFC2 MFSD1 POSTN MFSD2A MBD6 SLC35B2 PI3 PGAP3 CFH GSTP1 PRSS3 NMD3 RPLP1 KIAA1586 GNPTG EIF5A DOK4 PTTG1 CSF1 ANAPC11 MAPK3 SPNS2 UBL7 BRI3BP C19orf33 F12 ATP6V0D1 SUCLA2 SEMA4B GNL3L COX8A KTN1 ZMPSTE24 STAT5A SIL1 TMA7 NFKBIE RPS15A PWP1 TRIM29 JCAD RPL41 RPL26 ATP2C1 DZIP3 COX6B1 H2AC14 ANKRD33B SEC61B GNG10 CSTB KLHL2 H4C8 LIMS2 SOD2 H3C2 CCDC28A C1orf210 EFHD2 CXCL3 USP1 TECR RPS24 ZBTB26 CEP162 S100A4 IRF1 RPL37 WDR35 EFNB1 RPL35 MCM6 EEIG1 THNSL1 PJVK BCL9L RCN2 EPHX1 TMEM134 CMYA5 SMIM22 SNX4 COMMD6 TOMM7 FOSL1 HLA-A ELMOD2 IFT81 DESI1 H2AC13 COX7C MIER2 RAB1B NDUFB4 TMSB10 H4C5 SF3B4 SYVN1 CXCL2 RPL30 TFF3 MYADM KIF14 IL17C HRCT1 TUBA1B SLC6A14 WDSUB1 IGF2 SNX22 MZT1 RPS12 LAMC2 ICAM1 MNT DYNC2LI1 TSGA10 CALM3 TBK1 PHC2 SACK1G NDUFB7 GMNN ATP5MF-PTCD1 KRT8 H2AC11 NINJ1 VRK1 MPV17 UBL5 RPS19 TNFAIP2 SMARCA5 BCCIP BBC3 KIF23 THRA PLRG1 EIF3M STXBP3 SMG5 MPHOSPH10 HGD KRT7 RPL28 IL32 GRINA PRPF19 SPDL1 MEF2D RPLP2 CXCL1 OVOL1 UBA3 HDGF IKBKE SNX16 IFITM2 COX4I1 C19orf53 ANKMY2 DMBT1 MAP2K3 AEN SERF2 MORC3 ISG20 ERCC6L CEP112 H2AC16 RPS27L HCFC2 TMEM258 RPL27A CNOT12 ATP5ME RPS27 ROMO1 TTC14 RTKN LGALS2 H3C3 UQCR11 WFDC2 H1-4 KIF18A IFT56 MAP2K7 TMED9 NFKB2 GOLGA7B IFIT1 SHQ1 STX11 NUF2 EMC2 PLP2 XDH H2AC15 BLOC1S1 XRCC1 ATP6V1F POLR2L TRAPPC6A CCL15 NDUFB1 H2AC21 LIF URM1 UBA52 AGTPBP1 ETFB SPRR3 MRPS18A GALE IRAK2 SNX14 SEC61G H2AC12 RPS28 BARX2 F8A1 SSR4 CRABP2 ZC3H12C VAMP2 NPIPB5 QSOX1 TLE3 CCNC BCL2L1 COX17 H2BC5 KDM3A ARL2 TSTD1 UBE2C CACNB3 STT3B RNF181 ZSWIM1 IFT88 C12orf57 BTBD8 SPRR1A NCAPG GPR83 RPL18A S100A6 TNNC2 H3C12 UXT DYNC2H1 CRTC2 SNRPD2 SHCBP1 HMGA1 UQCR10 RPS16 NDUFA1 TMEM120B PLAUR TBC1D15 ACSM3 PARPBP H1-3 IL1B EPS8L3 TNFAIP3 CDKN1A FAU IFNAR2 SGPP2 RPL37A RPL10 LEPR EMD POMT2 CTBS TNFRSF1A CNFN RNF187 ARPC4 MYC NDUFC1 ALG11 POLR2B GTF2B SERPINA3 OPRK1 KCTD3 PTMS RASSF10 TIMM17B VASP BIRC3 NDUFB2 NFKBID CCL20 TIMP1 CALCOCO1 MMP24OS USP48 MRFAP1L1 ABTB2 DHRS7 POLD4 S100A13 BANF1 RPL36A TVP23B EMC10 IL4R OST4 NUDT1 PPP1R14D PPM1N NEK2 ZFYVE27 COPS9 FUT2 RPL8 EPHA2 SLC16A3 IBA57 SLC1A5 CDIPT SDC4 GALNT12 KBTBD3 FPGT CDC42EP2 RHOF UQCRQ RPS29 POU2F2 L3MBTL3 TLE5 CCT8 HDAC9 ATP5F1E JUND TNIP1 ERG28 DAPP1 PTPRH SF3B1 RPL38 RPS10 ZC3H12A RELA CXCL6 COX7B SAA2 CEBPB PET100 CTNNAL1 RPL12 MRPS21 ABCA5 STING1 TOR2A BRI3 RELB ATG5 H2BC12 GTPBP1 ATOX1 S100P MIA RPS21 NDUFA11 LAMTOR4 C3 IFI6 ATF5 COX6A1 S100A11 ZFP1 CD276 OMA1 LTV1 PIGK WBP2 SPRR1B ARID4A OPA1 COX14 RPL31 SFN SLPI RPL34 CXCL8 NDUFS5 SMOX H4C2 RPS26 RAD54B HACL1

Column: DataSheet_3.xlsx-WT_Control-infected_vs_uninfect-Unnamed_1
Caption: . mRNAs for these chemokines were further upregulated at the later time points ( **Supplementary Datasets 3**)  Click here for additional data file
Genes (288): DMBT1 ATOX1 NDUFB2 CSF1 CALM3 SERPINA3 CNOT12 ISG20 LEPR H3C2 GPN3 CCP110 ABTB2 NAA60 PSENEN RPL38 LGALS2 PLRG1 STXBP3 WFDC2 POC5 NDUFB7 COX8A VAMP2 EHBP1L1 PIGK CD68 TVP23B SHCBP1 MEF2D NFKB2 ATP5MF RPL8 PTPRH F8A1 MFSD1 PTGES3 PI3 CFH UQCR10 KBTBD3 BTBD8 PPP1R9B MYADM BARX2 ECE1 BSCL2 CDKN1A RPL35 H2AC6 RPS15A STX11 CASP8AP2 RPL37A SRP9 PLAUR SEMA7A CXCL8 HDAC9 ITPKC MRPS18A MFSD2A IL15RA SESN1 C3 CCL28 KIF20B SDC4 BBC3 CRABP2 JUND TMEM265 SEMA4B ATP6V1F XDH UQCRQ RTKN DAPP1 H2AC14 HMGA1 ATP5MF-PTCD1 XRCC1 COX7C AEN SIL1 RPL36 COX14 IRAK2 KRT8 CNFN KIF18A TRIP6 MTERF3 ZNF215 H2AC21 H2AC12 ATG5 ALKBH8 LEPROTL1 ANKRD33B CEP162 TRIM29 NUF2 RPS16 FAU RPS27 CCT8 CXCL2 RPL41 COX17 TECR NFKBID RPLP1 RPS12 RPL37 H2AC11 CALCOCO1 CCL15 CTNNAL1 LAMC2 GALK2 HCFC2 RTN4 SPRR1A PGAP3 ATF5 ATP5ME FKBP2 RPS19 ANAPC11 S100A11 ERG28 BCL9L TMEM120B NFKBIE C12orf57 NINJ1 BLOC1S1 ARPC4 KRTCAP2 NECTIN1 RAD54B DHX36 ZWILCH SMIM22 AASDHPPT SCOC TNFAIP2 NDUFB4 IFT70A TMEM9 ARL2 ERN1 FUT2 PTMS ARID4A RPS10 C19orf33 USP1 ATP6V0D1 IL32 IKBKE RPS28 ATP5F1E RELA GALE RPL31 SGPP2 SPRR3 VDAC3 ATOSA POU2F2 S100P SAA2 BAHCC1 PGM2 KIAA0586 RPLP2 EEIG1 RPL10 BTBD1 GSTP1 BCCIP C19orf53 H2AC13 WRN OST4 SNX16 FOSL1 SUCLA2 TMEM25 KATNBL1 SOD2 CCNC NFXL1 RASSF10 RPS29 MAP2K7 H3C3 EFHD2 RPL36A PPP1R14D OPRK1 CSTB H4C5 ATP2C1 PCMTD2 ICAM1 IFITM2 COPS9 ROMO1 CXCL6 RPS21 ATP5MC1 RSBN1L TNIP1 CXCL1 RPL18A CXCL10 UBA5 IFNAR2 ELOF1 HSF1 H1-4 EMD LIMS2 FANCM H2AC16 UBL5 H2AC17 ZC3H12C BIRC3 SFN IL17C CCL20 BBS2 MNT SLC6A14 RPL30 POMT2 UBA52 EPHA2 TMEM258 H4C2 JCAD CXCL3 VASP ZC3H12A RHOC IRF1 MAPK3 NAT14 ZFYVE27 SHQ1 SF3B4 STAT5A SPRR1B IL1B TLE3 GRINA MATN3 H1-3 TNFAIP3 PLEKHG3 RPL28 RCN2 DLEU7 IFT81 H2AC15 PEDS1 NETO2 S100A13 OMA1 FANCL SERF2 SH3BGRL3 RNF187 PDIK1L IL4R ATPSCKMT HDAC2 COX7B RPL12 TNS1 H3C12 UXT BRD4 COMMD6

Column: DataSheet_3.xlsx-hfq_LSMMG-infected_vs_UN-Unnamed_1
Caption: . mRNAs for these chemokines were further upregulated at the later time points ( **Supplementary Datasets 3**)  Click here for additional data file
Genes (170): B3GNT5 ZC3H12C PTGES CXCL8 S100A3 CEACAM19 SELE SPRR3 IRF1 SOCS3 MMP25 BCL3 MAFF SGPP2 IL1B SIX5 SOD2 TNFRSF6B PRDM1 MMP7 CX3CL1 IL20 RCAN1 SERPINA3 SERPINE1 ARL14 CEBPD MEFV DAPP1 ARHGAP31 IL15RA ITGAM APOBEC3A RHOV CXCL10 RIPK2 NFKBIA CXCL3 GRHL3 IRAK2 TRIB2 LYPD3 SAA2 REL PLAU SPRR2E DUSP6 CSF1 LDHAL6B SPMIP4 HRH1 IL7R ADRB2 FHDC1 PI3 TNFRSF9 LAMA3 IL18R1 NMNAT2 HDAC9 SAMSN1 CYP7A1 LIF SDC4 IL32 CLDN1 NFKB2 ICAM1 ANKRD33B EHD1 FAM47E-STBD1 CCL22 RND1 CSF2 EREG DUSP5 CXCL5 CXCL2 RCN2 IL36G CACNG8 MFSD2A TMEM217 FFAR2 ACTBL2 SLC6A14 STAT5A CSF3 KRT86 HBEGF IFNAR2 TNIP3 SPRR1B AMPD3 NFKB1 NFKBID OLR1 KRT7 KCNN3 CXCL16 POU2F2 SEMA7A RNF144B ITPKC SERPINB4 KCND3 TNFAIP2 BNIP5 JAG1 ABTB2 CFLAR TNNT2 PLK2 SPRR2A CD83 EID3 SLC43A2 ZNF697 ATF3 TNFAIP6 TNIP1 TMEM171 NAV3 FOSB BIRC3 CXCL1 SPRR2D DMBT1 TNFAIP3 STX11 IKBKE IL4I1 TMEM132A C3 SPRR1A XDH UNC13A JCAD CDKN1A GPR37L1 NFKBIZ KDM6B CYP26B1 FOSL1 ZC3H12A MTERF1 TBC1D2B BTG3 KPNA7 CCL20 RELB NFKBIE LAMC2 PHLDB2 NINJ1 CXCL6 SLAMF8 TNFRSF10B SMOX COXFA4L3 RELT BBC3 KCNQ4 IL1A IL17C BCL2A1 PLAUR SAA1 VNN1 TIFA

Column: DataSheet_3.xlsx-hfq_Control-infected_vs_UN-Unnamed_1
Caption: . mRNAs for these chemokines were further upregulated at the later time points ( **Supplementary Datasets 3**)  Click here for additional data file
Genes (166): GCH1 SERPINA3 RND1 ITGAM PI3 ABTB2 SOD2 SPRR1B C3 TNFAIP6 ARL14 JCAD UNC13A STAT5A MMP7 CYP26B1 SAA1 SMOX DAPP1 IL18R1 IL20 SPRR2A BIRC3 SERPINB2 TMEM132A GPR37L1 CYP7A1 PCDHGA1 NINJ1 NFKB2 ADRB2 CXCL5 CXCL1 TNIP3 SERPINE1 TNFAIP3 TNIP1 APOBEC3A KCNQ4 EID3 COXFA4L3 EREG SLC43A2 BCL3 IRF1 POU2F2 HDAC9 S100A3 PHLDB2 HRH1 BTG3 VDR KIT IL32 SERPINB4 IL1A NFKBIA ARHGAP31 CX3CL1 ITPKC PTGES PLAU LAMA3 CXCL2 RELB MEFV DUSP6 GJC3 SOCS3 IL17C KDM6B LIF FOSL1 CXCL6 IL4I1 PTGS2 BNIP5 IL7R IL1B NAV3 ANKRD33B DUSP8 ZC3H12C IRAK2 ZC3H12A TNFRSF6B XDH MFSD2A TMEM217 RHOV TNFRSF10B CDKN1A RCAN1 RBPJL NFKBIE IKBKE CXCL3 NFKBID BCL2A1 ATF3 NMNAT2 NFKB1 TMEM171 SPRR2D TNNT2 DMBT1 LAMC2 PLK2 EHD1 IL36G DUSP5 SDC4 SNCAIP STX11 TRIB2 GZMB LYPD3 CSF1 RELT SIX5 TNFAIP2 SPRR3 FFAR2 ICAM1 CD83 IER5 B3GNT5 SELE BBC3 CSF3 KPNA7 F3 TIFA SAMSN1 CXCL10 IFNGR1 CEBPD KRT7 OLR1 MAP3K8 FHDC1 REL SPRR1A CEACAM19 NAMPT FOSB MAFF CCL22 PTX3 PAK6 VNN1 SEMA7A PRDM1 CLDN1 CSF2 SLC6A14 NFKBIZ KCND3 RNF144B JAG1 FBLN5 CCL20 IFNAR2 CACNG8 SAA2 CXCL8

Column: DataSheet_4.xlsx-WT_LSMMG-infected_vs_uninfected-Unnamed_1
Caption: uninfected cells at all time points ( Figure 5A ; Supplementary Datasets 2 – **4**)  Click here for additional data file
Genes (1138): TMEM53 BBS2 KIF20B NCK2 RBL1 UPK3B EMC10 NHERF4 SNRPA LOC102724200 SKI IFNGR1 RLIG1 DCBLD2 CXCL2 NIP7 NEDD1 CAMSAP3 JUP TIMM23 RSL24D1 YES1 COX7C SMU1 G3BP1 DPM1 CXCL1 BTBD1 DNAJC2 ADAM9 RAB11B DUSP18 PRMT5 CDK2AP2 CBFB LIPE ARHGEF39 POLR2B MAD2L1 SERPINB4 DLAT EFNB1 FAM131B RCAN1 CETN3 GRN EFNA1 RBMXL1 FBXO30 C11orf58 SEH1L PPDPF LIN7B CHMP1A PDCD10 GARIN5A NAMPT TRMT5 ST14 LACTB WDCP TASP1 TRMT61B ACSF2 ERG28 NCKAP5L SLC26A4 CHCHD3 TMEM54 AIFM1 SREBF1 ZNG1B SPSB1 ZCCHC10 CCT8 GNG5 CFAP410 GAPDH PACS2 EIF1AX IDH3A PIERCE2 RAD51AP1 FAM193B RXYLT1 SH3TC2 PLEKHG2 BTBD10 H3-3B RPF2 HNRNPA1 SCO2 NPIPB11 WDR77 HID1 NCAPG HSPE1 TBCB MED15 PUM3 DMTN MMP7 PTOV1 LACTB2 PHPT1 TBC1D9B LHPP RARA NMB HEXIM2 HAT1 RECQL EGR1 CDC50B PRDX1 NR2F6 MUC3A CNFN TLE5 ETFB RGS19 OVOL1 KCNC3 KRT19 TTI2 C1orf35 SIPA1L3 C1QTNF6 PGPEP1 NPDC1 MCCC1 CTBS WFDC2 STK38L WRN RAD9B E2F3 TRIAP1 SPNS2 NSUN2 SMC5 TAOK2 ZNF574 CEP83 SEMA4G SLC5A9 STRAP AMMECR1 UBTD1 RCN2 KIF18A RBCK1 NUP88 NYNRIN MPST SAAL1 NOL3 EIF3M ARVCF TRMT10C ENY2 TRPT1 DTD1 APPL1 NOL10 RARRES1 GALE IKZF4 KCNK7 OTUD5 SCAMP2 CYP2S1 PLD3 C21orf91 CHKB HOXB6 HOXA9 HSPD1 DNAJC10 EMD UTP18 TMEM64 GGA1 STXBP3 CXCL8 VWA1 ZNF485 PRPF38A DBNDD1 SESN2 MYH14 PSMC5 TIMM21 DBF4 COPS9 RGP1 H2AC14 VMAC TAX1BP3 CYB5R3 CRLS1 RBM34 EXOSC3 UNC93B1 TNS2 HSPB1 CAMK2G BLVRB CIC SCAF1 RPL37 SIGIRR KIAA1586 H2BC12 H2AC6 LSR CAPNS1 PLEKHH3 COX7A2 PWP1 COX17 ARRB1 PARPBP NDUFAF4 SMIM13 PRKACA CRACR2B TMUB1 NADK2 ITGA6 RARS1 MRPL39 VPS26A NFYB DBR1 RIOK2 TUBB1 PRR15L ENPP4 PHF14 HES4 WDR12 RPS8 ITM2C H2AC16 B2M GPN3 ST13 ZWILCH EDC4 ANP32E THRA GALNS UQCR10 C9orf40 LPIN3 FARSB CRYBG2 NIPSNAP3A CYP24A1 FGB RRAS TSC22D4 RHOF NAA20 PRAP1 NOAZFP ZC3H15 BTBD16 LTBP3 POMT2 ZSWIM1 UTP15 RABL6 CTNNAL1 MIIP LUC7L2 SGPP1 C19orf33 POLR2L DLD CCT5 PUS3 NUDT9 CYBA RCBTB1 ABCA2 PRDX3 LCN2 SLC30A5 H1-5 UCKL1 TRAPPC5 TTYH3 MMP24OS SLC7A11 FOSB CALCOCO1 TUBGCP6 NOC3L TRAPPC14 SLC6A14 URI1 RPL30 NOL8 RPS27 SDCBP2 ZNF580 BLOC1S1 PAAF1 PPP1R13L LGALS3BP CDC73 BMF DNAJC21 MNT FBXO22 HDAC2 UBASH3B PLP2 ANG EHD1 LLPH EREG ANGPT4 SPRR1A TMX3 BMP2 GTF3C6 ZNF22 CXCL5 CCDC32 SRSF7 CDC20 SLPI TRUB1 OTUD4 POLR3GL NUBP2 ATP6V0C RAPGEF3 MYO1B BIRC3 PLEKHB1 EIF5B TP53I11 TVP23B TNFRSF10A ALG3 WAPL ADSS2 RPL31 EDEM3 QPRT CA9 MVK VEGFA S100A6 C6orf62 PCMTD2 CLSTN3 FAM3D PHF19 GPA33 PGM2 ULK1 CASP6 TMEM33 RIPOR1 TGFB3 TMUB2 NPIPB5 GNAI3 ACAT2 TM7SF2 DHX36 CHADL HLA-A TIAL1 LRPPRC CLK1 TMX1 CRIP2 TRMT13 TMEM234 PFN1 HAUS3 PPP2R5E NPM1 ECT2 NOXA1 NFXL1 NEK2 HOXA6 TBC1D15 MCM6 CLDN7 SHCBP1 PARM1 SLC25A14 TREX1 AURKAIP1 PEDS1 TMTC4 MMP1 PTRHD1 TXNDC16 DCUN1D5 MAFK PGAP2 PI3 ZMPSTE24 ACAP3 TSPO CUL3 WHRN LEMD1 SPP1 CDHR5 ADSS1 FAM3A NUF2 SUCLA2 PPP3R1 EFNA4 CD7 ACSS2 ATP6V1C1 TMEM9 PCDH20 BBS9 PRELID3B TMEM167A ZNF646 MAN2C1 CLDN3 NPEPL1 BCAM CLIC3 GCH1 PLCD3 COXFA4L2 SERINC1 ZNF467 FAM3C SH3BGRL3 HCCS CPSF6 H2AC13 ORC5 APLP1 SERINC2 CRABP2 IMPA1 EIF2B3 SETD6 ZNF687 LRP1 NXT2 OTUD6B SYNPO NUP107 FAR1 PMS1 NRP2 ARL6IP4 HOXB8 BCL3 CCT6A TIPIN AHCTF1 RAB40C NOL7 SPOPL PSMA4 HELLS NAPA MYO15B TMA16 TACC1 ELMOD2 FPR3 MBD6 DNAH1 SEMA3F GPAT3 MRPL41 ACP1 MAPK7 PPL MARK2 EED MAP2K7 KRT80 MTERF1 CCDC18 CTPS1 HSPA5 AP1AR HDAC9 CPOX SHKBP1 CD274 SCARB1 TSTD1 DDX60 COL4A2 COX8A ATP6AP2 PAK4 RSAD2 PRSS8 MARS2 GTPBP4 HSP90B1 WBP4 RAI1 SMPD3 PLRG1 ATP5ME HMOX1 ZNF444 KATNBL1 SLC4A7 H3C12 SHQ1 TRIM3 ATG3 TSR1 CPNE2 BSG TFF2 CXXC5 H2AC20 MOGS PLXND1 IRAK2 C9orf78 HNRNPA0 UGCG RPLP2 NAT9 SPHK2 NAA50 PSMA3 HYI NETO2 PLBD2 DMWD ZFX LRRC40 KLHDC7A PPP5C CAPS HSD17B4 RPL29 VMA21 USF2 CDC6 IFT81 PDP1 USP38 USP14 DEGS2 LRFN3 CCDC47 RTN4R ATOX1 EIF3J CHMP4A SLFN5 PTGES3 KIF23 CCL15 FBN2 PROC EXOSC9 ALKBH6 NCK1 ADAMTSL5 VSIG10L COX7A2L ORC6 NBN ACTL6A UBE2I RRP15 LRPAP1 UPK3A MTF2 CDC7 PDGFB SSH3 PSCA NADSYN1 NUFIP1 ABHD13 ATIC NUP160 RPL36 MZT1 PPP1R3E CHD1 PET117 ZSWIM4 IGF2 PSMC1 GNG7 SLTM SH3BP1 PITPNB CLSPN MGAT4B PEX5 CREB3L1 CCNC BRIX1 SRSF1 CRAT MRFAP1L1 CMTM6 STARD10 SETD1A RIOK1 MPHOSPH6 ZFPM1 LTV1 MMP15 IL15RA TAF10 POGLUT2 ACTR1B LIMD1 UCP2 RP2 UBE2D1 TMEM125 SNX22 HMGA1 SRSF2 H1-4 SH2B1 MRPL1 SLMAP ZC3H12C IL1R1 ALCAM CXCL6 MAPK3 UTP20 ZNF385C NEMF PHTF2 NECTIN2 MAF1 USP1 PTGS2 MICALL2 C4BPB PSMA6 CTSD AASDHPPT TNNI2 SDF2 SLC29A4 TIMM17A GPAA1 CXCL3 GTF2E1 ERF NDUFB4 DBP OGFOD1 HACL1 SLC18B1 DOK4 LRRC8B IL34 COMMD8 IRF5 DEPP1 GXYLT1 TAF4 ITGA3 MISP RBM7 GLMN HELZ2 PSMD14 ALDOC SYT7 AP1S2 BOK H3C2 SPCS3 DNAAF10 TCN2 DUSP23 TDP2 DENR AMDHD2 PANX1 RPL10 ODC1 SLC29A3 EHD2 EFHB PPAT ARL14 TRIOBP EIF2S1 RAP2B SMAD5 AOC1 PSMC6 GLMP TRPM4 MICU2 GPI VEGFB CXCL10 RGL3 NGEF UTP6 GK HMGB3 SMUG1 CTSL ARHGDIA NAP1L1 GIPC2 CXCL11 CDC42EP2 PDK2 HIGD2A TMEM38B FGFRL1 THG1L URM1 AKAP6 H2AC15 STK40 RTN4 LRRC10B CABLES2 CLDN15 RPL13 PDIK1L GNA13 POLR1B DHRS9 METTL18 DKC1 RARG DSCC1 CHORDC1 RPS19 DCAF13 ZNHIT6 RPLP1 RPL41 CHPT1 BORCS7 ZNG1A TMEM238L TSKU AGPS PSMD12 YTHDF2 MAP4K2 S100A13 ATP5MF MXD3 BAIAP3 PNKD RNF181 SPAG4 DMBT1 PLIN5 BCL9L CEP135 MUC15 GPR146 ZBTB7C BCAS2 NAE1 EDN2 UBA5 PAPOLA EPN3 RABGGTB SNX4 FZR1 SERPINB8 FBXO45 SOD2 MPHOSPH10 SCNN1A TECR PDZD7 H1-10 SLC39A8 MED4 CCL20 TMEM184A POLE4 ZFP36 GIGYF1 UBA3 CCDC107 IPO11 PSME4 IL1B CYB5R4 GCHFR NME7 CBLC F8A1 NOL11 ZNF581 WBP2 FXYD5 HECA FA2H RMI1 PER1 ZNF367 KCNH2 DHRS7 GART CLDN4 DCAF17 NHERF1 NCOR2 DDX3X OAF NISCH MROH7 RPS10 POLA1 SHISA5 CAAP1 PALM3 CD276 SIDT1 SLC39A4 RAB22A ZMYM3 TMEM126B NDUFB7 HNRNPH2 RTL8A CAPZA2 CDK4 POR ATP2B1 GPRC5C CFH KLHDC8B MKNK2 KRT8 SRSF6 UCHL5 GDA PLAA H2AC21 PNPLA2 NICOL1 HARS2 RPL28 YPEL3 PLSCR1 POLR3G S100A11 DPM2 TRIB3 TFAM TMEM160 PGS1 UNC50 SCP2 TYW3 ECHDC1 POLR3B ERGIC2 NAA60 CDA BAIAP2L1 GIPR MFSD1 PRPF38B VRK1 SARNP ATP2C1 RAD21 AAR2 TATDN1 PFKFB4 NOP16 SRPRB ARF1 AQP3 NHERF2 FSIP1 HDHD3 IFIH1 DTD2 MDK CDKN2A NUCLEOLIN PYCARD KCTD18 CLDN12 FAM13B PUS7 AZIN1 NR1H2 SLK CCDC150 HSPA9 RARRES2 DAB2IP MYO7B CLIP2 HSPG2 ARPC4 STEAP2 EPHX1 GTF2B NCKIPSD RPS14 TNFAIP3 KYNU HOXB9 SERPINB3 TAF4B TIMCC CENPK SACS FKBP3 KIF12 JRKL LBR ARRDC4 CLDN1 LIMS2 GNL3 AGPAT2 UBXN6 DCP2 PIM1 C11orf91 ATN1 FAM241A RNFT1 CDC37 PI4K2B PTPRF POFUT2 IL6ST NXPH4 ABCB10 LIN7C GAR1 ANKRD22 RAB1B COQ3 NDUFS8 COL18A1 MMRN2 GSN SH3GL1 SNX33 KDM4B GPX3 KANSL2 ZNF703 CUTC CITED2 MUC20 GSTM4 TMEM94 ZC3H8 EPS8L3 C3 MTFR1 BBS7 CARD19 NFIC UNC119 NUCB1 AGRN SUPV3L1 NIBAN2 DNTTIP2 HOOK1 MTSS2 C6orf141 SCOC ESF1 DLGAP5 TNS1 MRPS17 RPS15 PDLIM2 PROX1 ERI1 C19orf53 CFAP97 GRIN2D MIOS NABP1 FOXO4 PLXNB3 MTMR6 RPS16 SDCBP VAC14 STEAP1 FAXDC2 PHGDH SUB1 WDHD1 ATP1B3 HEATR1 GDF15 ATP6V1F UMPS ROGDI FAM110A TRA2B DDX10 SSB ARID4A KCTD9 SLC25A32 TSLIG3A FAM131C ARAP1 TAF1A ACTR6 TRAPPC12 SUPT16H HSPH1 JUNB CDK6 TMEM252 FANCM ABCE1 LZTS3 ELMO3 FGG EFHD2 GMFB POLD4 RNF6 WDR3 GRSF1 RFC3 GJA1 PNO1 ERBB2 RPL37A EPS8L1 FAM162A PSD3 FGFR1OP2 NUDCD1 U2AF2 MFAP1 POLR1G PABIR2 COQ10B ZNF579 ARHGEF17 CTDSP1 PIGZ JAG1 BTBD2 HNRNPH3 CD68 STARD4 RCHY1 MALL NEK1 ARHGEF10L KDM6B RNF139 RPS15A CLMB ZER1 HSPA4 DTYMK SAA2 RFC4 KIFC2 EPS8L2 C1orf210 BACH1 UBL7 CST3 SPEG NDNF ETHE1 BZW1 ITGA1 NHSL3 HECTD3 SRP9 RPL18A FKBP8 AMD1 BCCIP OST4 CLNS1A TCF21 TBK1 ZMAT5 COA7 SLC6A8 FAM222A DYNLT3 MRPL55 UBE2V2 IHH H2AC11 CYCS NDOR1 NOP53 PRR12 POU2F3 B3GNT2 CEBPZ EVL PPP1R37 DYNC1LI1 EXTL2 THNSL1
